Paper: PMC6978517 (part 3 of 6)
Source: Rummagene, which extracts columns of genes from supplementary tables. Genes are given as human symbols even where the study used another organism, and not in the table's order.

Column: 41467_2019_14262_MOESM4_ESM.xls-Up-regulated_genes-Unnamed_3
Caption: while 306 transcripts were significantly downregulated in the same three cell types (FDR < 0.0**1**)  Supplementary Data 1
Genes (2323): AADAC, AARS1, AASDH, AASS, ABCA2, ABCA7, ABCB1, ABCB6, ABCB7, ABCC3, ABCG2, ABHD10, ABHD11, ABHD12B, ABHD14B, ABHD17A, ABHD18, ABHD3, ABITRAM, ABTB1, ACAD10, ACAD8, ACADVL, ACBD3, ACBD4, ACBD5, ACO2, ACOX3, ACP1, ACSF3, ACSL5, ACSS2, ACTA2, ACTR1B, ACTR5, ACVR1C, ACYP2, ADA, ADAM11, ADAM17, ADAM19, ADAMTS13, ADAMTS17, ADAMTS2, ADAMTSL4, ADAMTSL5, ADAT2, ADCK5, ADCY3, ADIRF, ADK, ADNP2, AFAP1L1, AFDN, AFF1, AGAP6, AGPAT4, AGPAT5, AGRN, AHCYL1, AHI1, AHNAK2, AIG1, AKAP8L, AKIRIN1, AKR1A1, AKR1C1, AKR1C3, AKT2, ALAS1, ALCAM, ALDH1A3, ALDH4A1, ALDH5A1, ALG13, ALKBH6, ALKBH7, ALS2CL, AMN1, AMT, AMY2B, ANAPC2, ANKIB1, ANKLE2, ANKRA2, ANKRD10, ANKRD13D, ANKRD18A, ANKRD29, ANKRD33B, ANKRD9, ANO8, ANO9, ANTXR2, ANXA10, AP1G2, AP3M2, AP4M1, APBA3, APBB3, APOL1, APOL2, APOL3, APOL6, ARAP2, AREG, ARFGAP3, ARFGEF3, ARG2, ARGLU1, ARHGAP24, ARHGAP31, ARHGAP4, ARHGEF1, ARHGEF10, ARHGEF28, ARHGEF40, ARHGEF5, ARHGEF7, ARHGEF9, ARID1A, ARID3C, ARID4A, ARIH1, ARL1, ARL14EP, ARL16, ARL4C, ARMCX3, ARNT, ARPC5L, ARRDC1, ARRDC4, ARSA, ARSJ, ARTN, ARV1, ASAP2, ASB1, ASIC1, ASIC3, ASNS, ASPH, ASPHD1, ATE1, ATF3, ATG16L1, ATG16L2, ATG2A, ATG2B, ATG9B, ATL3, ATOSA, ATP10D, ATP11B, ATP11C, ATP13A3, ATP2A1, ATP2C2, ATP5IF1, ATP5MC1, ATP5MC2, ATP5MJ, ATP5PD, ATP5PO, ATP6V0A1, ATP6V0A2, ATP6V1C2, ATP9A, ATR, ATXN2, ATXN2L, ATXN7, ATXN7L2, AUP1, AURKC, AVEN, AXDND1, AZIN1, B2M, B3GNT9, B4GALT3, B4GALT6, BACH2, BAIAP3, BAMBI, BAX, BBC3, BBS10, BBS4, BCAM, BCAP29, BCAR3, BCL2L1, BCL2L13, BCL2L2, BCS1L, BEND7, BHLHE40, BHLHE41, BICDL2, BIRC2, BIRC3, BIVM, BKGD, BLOC1S3, BLTP3A, BMP2K, BRD2, BRD9, BRPF3, BRSK1, BRWD1, BRWD3, BSDC1, BSPRY, BST2, BTAF1, BTBD10, BTBD19, BTC, BTG1, BTG2, BTG3, BTN3A1, BTN3A3, BTNL9, BUD23, C10orf88, C11orf68, C19orf12, C19orf33, C19orf81, C1GALT1C1, C1QTNF12, C1S, C1orf116, C2, C2CD4C, C2orf68, C3orf52, C3orf62, C6orf120, C6orf136, C6orf141, C6orf62, C9orf72, CA2, CA8, CAB39L, CACNA1B, CACNA1D, CACNA1H, CACNA2D2, CAD, CALB1, CALCOCO1, CAMK2D, CAMK2N1, CAMTA2, CAPG, CAPN10, CAPN12, CAPN2, CAPN7, CAPRIN2, CARD10, CARNMT1, CARS1, CASKIN1, CASP10, CASP4, CAST, CATSPER2, CAV2, CBFA2T2, CBLC, CBX7, CC2D1A, CC2D1B, CCDC116, CCDC136, CCDC14, CCDC142, CCDC146, CCDC149, CCDC183, CCDC25, CCDC28B, CCDC61, CCDC68, CCDC78, CCDC9, CCDC93, CCHCR1, CCN1, CCNB1IP1, CCNC, CCNDBP1, CCNE2, CCNG1, CCNL1, CCNL2, CCNO, CCNT1, CCS, CD164L2, CD300C, CD33, CD46, CD47, CD55, CD59, CD83, CDA, CDAN1, CDC16, CDC42BPB, CDC42SE1, CDCP1, CDK10, CDK18, CDK5R2, CDK5RAP3, CDK6, CDKN1A, CDKN2B, CDPF1, CEBPG, CELSR2, CELSR3, CENATAC, CENPC, CENPT, CEP152, CEP295, CEP57, CEP95, CES2, CES3, CFAP53, CFAP58, CFB, CFLAR, CGREF1, CHCHD6, CHCHD7, CHD1L, CHD2, CHKB, CHMP2A, CHPF, CHRD, CHRNB1, CHST15, CHTF18, CILP2, CKMT1A, CKMT1B, CLASP2, CLCC1, CLDN12, CLDN7, CLDND1, CLIC4, CLIC5, CLIP4, CLK1, CLK2, CLK4, CLN8, CLPX, CLYBL, CMAS, CMTM4, CNKSR1, CNOT6L, CNTN1, CNTNAP1, CNTNAP3, COA5, COBLL1, COCH, COG1, COG5, COG6, COG7, COL13A1, COL4A5, COPB1, COPG2, COPS6, COQ10B, COQ6, COQ8A, CORO1B, CORO6, COX6C, COX7A2L, COX7B, COX7C, COXFA4, CPA4, CPEB2, CPLX1, CPNE3, CPNE7, CRACDL, CRACR2B, CRADD, CRAMP1, CRAT, CRELD1, CRELD2, CRTC1, CRYL1, CRYZ, CSAD, CSF1, CSNK1D, CSNK1E, CSPG5, CST6, CTC1, CTH, CTIF, CTPS1, CTTN, CUL2, CUL4A, CUL5, CUL9, CWC25, CXCL1, CXorf38, CYB561D2, CYB5A, CYB5R2, CYBA, CYBC1, CYBRD1, CYC1, CYP1B1, CYP26B1, CYP2E1, CYP4F11, CYP4F2, CYP4F3, DAGLB, DALRD3, DAPK1, DAPP1, DCAF10, DCAF16, DCAF8, DCAKD, DCST2, DDHD2, DDIT3, DDO, DDRGK1, DDX11, DDX39B, DDX51, DDX55, DDX59, DDX60L, DECR2, DEF8, DEGS2, DELE1, DENND11, DENND1B, DENND2C, DENND3, DENND4A, DENND4B, DENND6A, DEPDC5, DEPTOR, DESI1, DFFA, DGCR6, DGKA, DGKD, DGKE, DGKH, DGLUCY, DHDDS, DHODH, DHPS, DHRS1, DHRS11, DHRS12, DHTKD1, DHX33, DIP2A, DIRAS3, DIS3, DKK4, DLG1, DLK2, DMKN, DMTF1, DMXL1, DMXL2, DNAAF9, DNAH1, DNAH14, DNAJA4, DNAJB14, DNAJC10, DNAJC24, DNAJC25, DNASE1L1, DNHD1, DNM1, DNPEP, DNPH1, DOC2A, DOCK3, DOCK6, DOCK9, DONSON, DPH1, DPH7, DPP4, DPP7, DRAM1, DRAM2, DRAP1, DRD4, DSC3, DSG2, DTNB, DTWD1, DUOX1, DUS1L, DUSP16, DUSP22, DUSP28, DUSP3, DUSP5, DUSP6, DUSP7, DUSP8, DVL2, DVL3, DXO, DYNLT3, DZIP3, E2F7, EAF1, EBF4, ECHDC2, ECI1, ECI2, EDEM1, EEF1A1, EEF1B2, EFEMP2, EFNA5, EGFL8, EGFR, EGR1, EGR2, EGR3, EHBP1, EHBP1L1, EIF3D, EIF3H, EIF3K, EIF3M, EIF4A1, EIF4A2, EIF5A2, ELF4, ELK4, ELMO3, ELMOD3, ELOVL1, ELOVL5, ELP1, ELP2, EMB, EME2, EMID1, EML2, EML3, EML6, ENOSF1, ENTPD4, ENTPD5, ENTR1, EOMES, EP400, EPB41L5, EPG5, EPGN, EPHA2, EPHX2, EPM2A, EPOR, EPPK1, ERAP2, ERBB3, ERCC1, ERCC6, ERLEC1, ERMP1, ERO1B, ERRFI1, ESYT1, ETFDH, ETNK1, ETS1, ETV7, EXD3, EXOC6B, EZH1, F3, FAAP100, FABP6, FAHD2A, FAHD2B, FAM131A, FAM156B, FAM169A, FAM193B, FAM20B, FAM219B, FAM229A, FAM3A, FAM50A, FAM76B, FAM86B1, FAM8A1, FANCL, FAR1, FAS, FASTK, FASTKD1, FAU, FBLN5, FBXL2, FBXL6, FBXL8, FBXO22, FBXO38, FBXO44, FBXO6, FBXW4, FBXW7, FCHO2, FCHSD1, FCHSD2, FCSK, FDPS, FDXR, FERMT1, FGD6, FGF2, FGFBP1, FGFR1OP2, FGFR3, FHAD1, FHIP2B, FHIT, FHL2, FIP1L1, FITM2, FKTN, FLNC, FLYWCH1, FMC1-LUC7L2, FMNL3, FN3KRP, FNBP1, FNBP4, FNDC4, FNIP1, FNTA, FOSB, FOSL1, FOXA1, FOXC1, FOXF1, FOXL2NB, FOXN2, FOXRED1, FRA10AC1, FRZB, FSCN2, FST, FSTL1, FSTL3, FSTL4, FSTL5, FTCD, FTL, FUBP1, FUOM, FUT8, FXR2, FYRD1, FZD4, FZD6, GAA, GAB1, GABARAPL1, GABBR1, GABPB2, GABRG2, GAD1, GADD45A, GADD45B, GAK, GALE, GALK1, GALNT12, GALNT3, GALNT5, GALT, GAS6, GATD1, GATD3, GBA2, GBP1, GBP2, GBP3, GCA, GCAT, GCDH, GCFC2, GCLC, GCNT3, GDF15, GDI1, GFI1, GFOD1, GFPT1, GGA1, GGA3, GGCX, GGNBP2, GGPS1, GIGYF1, GIPR, GJB3, GJB4, GK5, GLCCI1, GLDN, GLI4, GLMN, GLO1, GLUD1, GLUD2, GMIP, GMPPA, GNAS, GNPDA2, GNPNAT1, GOLGA2, GOLGA8A, GOLGA8B, GOLT1B, GOT1, GPATCH2L, GPBP1L1, GPKOW, GPLD1, GPR107, GPR15, GPR155, GPR180, GPR63, GPRC5A, GRAMD2A, GRAMD2B, GRB7, GRHL1, GRID2IP, GRIN2C, GRIN2D, GRIP2, GRIPAP1, GRK2, GRM4, GSDMB, GSK3B, GSS, GSTK1, GSTM2, GSTM4, GSTO1, GTF2A2, GTF2B, GTF3C3, GTPBP1, GTPBP2, GTPBP3, GTPBP4, GUCA1B, GUK1, GUSB, GXYLT1, H2AC6, H2BC21, H6PD, HACL1, HAGHL, HAP1, HAS3, HBE1, HBP1, HCN2, HCN3, HDAC10, HDAC6, HDAC9, HEATR1, HEATR5B, HEATR6, HEPH, HERC3, HERC4, HES4, HEXB, HEXD, HFE, HGSNAT, HINT3, HIVEP2, HLA-A, HLA-B, HLA-DOB, HLA-E, HLA-F, HLCS, HLTF, HMBOX1, HMGA1, HMGCS1, HMGN5, HMGXB3, HMOX1, HNF4G, HNRNPU, HOMER1, HOOK1, HOOK2, HOXB2, HOXB3, HOXB4, HOXB6, HOXB8, HOXB9, HOXD8, HRH1, HRK, HS3ST1, HSD11B2, HSD17B13, HSD17B8, HSD3B7, HSF4, HSPA4L, HSPG2, HTT, HYAL1, HYI, HYKK, IAH1, ICA1, ICAM5, ID3, IDH3A, IDI1, IDS, IDUA, IER2, IFFO2, IFI16, IGFBP3, IGFBP6, IGIP, IGSF8, IGSF9B, IKBKB, IKZF5, IL11RA, IL13RA1, IL13RA2, IL15RA, IL17RC, IL18BP, IL18R1, IL1R1, IL1RN, IL20RA, IL27RA, IL33, IL33R, IL4R, IL6ST, ILK, ING1, ING5, INO80B, INPP1, INPP4A, INPP5D, INPP5E, INSR, INTS10, INTS11, INTS3, INTS6, INTS6L, INTU, IQCB1, IRF2, IRF2BP2, IRF3, IRF6, IRS2, IRX3, ISCU, IST1, ITCH, ITGA7, ITGAV, ITGAX, ITGB1, ITGB1BP1, ITGBL1, ITPKA, ITSN2, IVD, IVNS1ABP, JAK3, JARID2, JMJD4, JMJD7-PLA2G4B, JUN, JUNB, KANK3, KANSL2, KAT2A, KATNAL2, KBTBD11, KCNC3, KCNK1, KCNK6, KCNK9, KCNN4, KCP, KCTD12, KCTD13, KCTD15, KCTD20, KCTD9, KDELR3, KDM5C, KDM6A, KDM6B, KDM7A, KDSR, KHNYN, KIAA0040, KIAA0232, KIAA0513, KIAA1191, KIF12, KIFC2, KIRREL2, KIZ, KLC1, KLC4, KLF11, KLF12, KLF14, KLF5, KLF6, KLF9, KLHL12, KLHL15, KLHL17, KLHL2, KLHL29, KLHL36, KLHL8, KLHL9, KLK10, KLK11, KLK14, KLK5, KLK8, KMT2E, KMT5B, KMT5C, KNOP1, KPNA1, KPNA4, KPNA5, KPTN, KREMEN2, KRI1, KRT10, KRT12, KRT13, KRT14, KRT15, KRT16, KRT19, KRT20, KRT23, KRT31, KRT32, KRT34, KRT39, KRT4, KRT6A, KRT81, KRT9, KRTAP1-1, KRTAP1-3, KRTAP2-3, KRTAP2-4, KRTAP3-1, KRTAP3-2, KRTAP4-12, KYAT3, L3HYPDH, LACC1, LAMC1, LAMC3, LARGE2, LARP1B, LATS2, LCN12, LENG1, LENG8, LENG9, LEPR, LETMD1, LGMN, LGR4, LHPP, LIG3, LIG4, LIMCH1, LIN37, LIN7B, LIN7C, LMBR1L, LMF1, LMF2, LMNTD2, LMO2, LONP2, LONRF1, LPAR1, LPCAT4, LRCH1, LRG1, LRIG2, LRIG3, LRP10, LRP8, LRRC14, LRRC57, LRRC75B, LRRC8E, LRRK1, LRSAM1, LSM11, LTB, LTBP4, LUC7L3, LYPD5, LYPD6B, LYPLA1, LYPLAL1, LYRM7, LYST, LZTR1, LZTS3, MACROD1, MAFF, MAFG, MAFK, MAGEA2, MAGED2, MAL2, MALL, MAML3, MAN1B1, MAN2A1, MAN2A2, MAN2B1, MAN2C1, MAOB, MAP1LC3B, MAP1LC3B2, MAP2K7, MAP3K10, MAP3K5, MAP3K6, MAP7D3, MAPK11, MAPK12, MAPKBP1, MARF1, MAST2, MAST4, MAT1A, MAT2A, MATCAP1, MBD4, MBIP, MBOAT1, MBOAT2, MC1R, MCAM, MCEE, MCIDAS, MCL1, MCOLN2, MCPH1, MDFI, MDGA1, MDM4, MECR, MED12L, MED15, MED23, MEF2A, MEF2D, MEGF11, MEGF6, MELTF, METTL23, METTL25B, METTL27, METTL3, METTL5, MFAP3L, MFN1, MFNG, MFSD8, MGLL, MGST1, MIA3, MIB2, MICAL2, MICALL2, MID1IP1, MID2, MIER3, MIF4GD, MIGA1, MIIP, MINAR1, MINK1, MIPOL1, MISO1, MITD1, MLLT6, MLX, MMAB, MMADHC, MMP1, MMP14, MMP28, MMP7, MMUT, MNS1, MNT, MOAP1, MOB1B, MOB3C, MOGS, MORN4, MOSPD2, MOV10, MPI, MPND, MPP3, MPV17, MR1, MRI1, MROH1, MRPL38, MRPL53, MRPL55, MRPS15, MRPS25, MRPS5, MSMO1, MSN, MSRB2, MSS51, MSTN, MT-ATP8, MT-ND3, MTAP, MTCH1, MTERF2, MTFR1L, MTMR3, MTRR, MUC16, MUS81, MUSK, MVP, MXD1, MXD4, MYBBP1A, MYH14, MYH3, MYL12A, MYL12B, MYL2, MYL6, MYLK4, MYO15B, MYO19, MYO6, MYO9A, MYOF, MYOM1, MYPN, MYSM1, MYT1, MZF1, N4BP2L2, N4BP3, NAA10, NAA25, NAA40, NAB1, NABP1, NADSYN1, NAGK, NANP, NAPG, NAPRT, NARS1, NAT9, NAXD, NAXE, NBEAL2, NBN, NBPF10, NBPF14, NBPF15, NBR1, NCBP2, NCDN, NCF2, NCOA2, NCOR1, NCR3LG1, NDEL1, NDFIP1, NDFIP2, NDST2, NDUFA1, NDUFA3, NDUFAF3, NDUFAF7, NDUFB1, NDUFB2, NDUFB5, NDUFB8, NDUFS1, NDUFS2, NDUFS8, NDUFV1, NDUFV2, NECAB3, NECAP1, NECTIN4, NEDD4, NEIL1, NEK10, NEK6, NEK7, NELFE, NEMP1, NEURL1, NFATC2IP, NFKB2, NFKBID, NFKBIZ, NFRKB, NGLY1, NIBAN1, NICN1, NIPA1, NIPAL2, NIPSNAP3A, NISCH, NIT1, NIT2, NKTR, NLGN3, NLRP1, NME1-NME2, NME3, NOC3L, NOL3, NOP53, NOTCH2, NOTCH3, NOXA1, NPC1, NPDC1, NPEPL1, NPHP4, NPLOC4, NPNT, NPRL2, NR2C1, NR3C2, NR4A1, NR4A2, NR5A2, NRBP2, NRDC, NRG1, NRP2, NSD3, NSUN5, NT5M, NTN4, NTN5, NTPCR, NTSR1, NUCB1, NUDT3, NUMBL, NUP50, NUP85, OBSCN, OBSL1, OCEL1, OCRL, ODAD1, OFD1, OGA, OGDH, OGDHL, OGFOD2, OGT, OLFM2, OLFML3, ONECUT3, OPLAH, OPN3, OPTN, ORMDL1, ORMDL2, OSBP, OSBPL6, OSER1, OSGIN2, OSMR, OTUD5, OTX1, OVGP1, OVOL1, P4HTM, PABIR3, PABPC1L, PACS2, PAK1, PALS1, PAM16, PAN2, PAN3, PANK4, PAPSS2, PAQR8, PARM1, PARP2, PARP8, PASK, PATJ, PATL2, PAXBP1, PAXX, PBX2, PCBP3, PCCB, PCDHB14, PCED1A, PCGF1, PCGF3, PCID2, PCMTD1, PCMTD2, PCSK6, PDCD11, PDCD4, PDCD7, PDE4DIP, PDE6D, PDE8A, PDGFA, PDHB, PDIA5, PDLIM3, PDLIM5, PDLIM7, PEAR1, PELP1, PEX1, PEX19, PEX5, PEX6, PFAS, PFDN5, PFDN6, PFKFB2, PGAP1, PGGHG, PGM3, PGPEP1, PHF1, PHF10, PHF11, PHF2, PHF3, PHF7, PHF8, PHKA1, PHKA2, PHLDB3, PHPT1, PHYKPL, PI4KB, PIAS3, PIDD1, PIEZO1, PIGL, PIK3CB, PIK3IP1, PIKFYVE, PILRB, PINK1, PIP4P1, PIP5KL1, PISD, PITRM1, PITX1, PLA2G12A, PLA2G4C, PLA2G6, PLAT, PLAU, PLAUR, PLCB3, PLCB4, PLCE1, PLCG1, PLEKHA1, PLEKHA6, PLEKHG5, PLEKHH1, PLEKHH2, PLEKHH3, PLEKHN1, PLIN5, PLK2, PLK3, PLPP3, PLPP5, PLXNA3, PMAIP1, PMS1, PNISR, PNKP, PNN, PNP, PNPLA2, PNPLA3, PNRC1, POLB, POLD3, POLD4, POLG, POLG2, POLH, POLL, POLR2G, POLR3G, POLR3GL, POMGNT1, POPDC3, PORCN, POT1, POU6F1, PPA2, PPARA, PPFIA3, PPIG, PPIP5K1, PPM1A, PPM1J, PPM1K, PPOX, PPP1R12C, PPP1R15A, PPP1R35, PPP1R3E, PPP1R9A, PPP2R2A, PPP2R2C, PPP2R3B, PPP2R5B, PPP6R2, PPT2, PPTC7, PRDM1, PRDM10, PRDM15, PRICKLE3, PRICKLE4, PRKAA2, PRKAB2, PRKCI, PRKD3, PRKRIP1, PRMT9, PROCR, PROM1, PROS1, PROSER2, PRP4K, PRPF39, PRRC2A, PRRC2B, PRRG1, PRRT2, PRRT4, PRSS3, PRX, PSEN1, PSMB9, PSME1, PSME2, PSME3IP1, PSMG4, PSTK, PSTPIP2, PTAR1, PTCD3, PTGR1, PTOV1, PTP4A1, PTP4A3, PTPDC1, PTPN18, PTPN21, PTPRS, PTRH1, PTS, PXDC1, PYGL, QPCTL, QSOX2, QTRT1, R3HDM2, RAB25, RAB27A, RAB27B, RAB2B, RAB40B, RAB5B, RAB6B, RABGAP1, RABGAP1L, RABGGTA, RABGGTB, RABL2A, RACK1, RAD9A, RALGPS2, RANBP17, RANBP6, RANBP9, RAPGEF5, RASA2, RASAL2, RASGEF1C, RASL10A, RASSF1, RASSF7, RB1CC1, RBL2, RBM25, RBM39, RBM5, RBMS1, RBSN, RCCD1, RCHY1, RCOR1, RDH10, RDH11, RDH16, RECQL5, REEP3, RELA, RELB, RELCH, RELL2, REN, RESF1, RET, RETREG3, REXO1, RFNG, RFTN1, RFX5, RGL2, RGL3, RGP1, RGS2, RGS20, RGS6, RHBDF1, RHBDF2, RHBDL1, RHOBTB1, RHOF, RHOT2, RIC8A, RICTOR, RILPL1, RIN1, RINT1, RIOK1, RIOK3, RIPK1, RIPK2, RLIG1, RMND5B, RMP64, RNASE1, RNASEH2C, RND3, RNF123, RNF125, RNF128, RNF14, RNF152, RNF168, RNF182, RNF19B, RNF207, RNF215, RNF216, RNFT1, RNPC3, RNPEPL1, ROBO3, RPAIN, RPE, RPL10, RPL10A, RPL11, RPL12, RPL13, RPL13A, RPL14, RPL15, RPL17, RPL18, RPL18A, RPL19, RPL21, RPL22, RPL22L1, RPL23, RPL23A, RPL24, RPL26, RPL27, RPL27A, RPL28, RPL29, RPL3, RPL30, RPL31, RPL32, RPL34, RPL35, RPL35A, RPL36, RPL36A, RPL37, RPL37A, RPL38, RPL39, RPL4, RPL41, RPL5, RPL6, RPL7, RPL7A, RPL9, RPLP1, RPLP2, RPRD1B, RPS10, RPS11, RPS12, RPS13, RPS14, RPS15, RPS15A, RPS16, RPS18, RPS19, RPS20, RPS21, RPS24, RPS25, RPS27, RPS27A, RPS27L, RPS29, RPS3, RPS3A, RPS4X, RPS5, RPS6, RPS6KB2, RPS6KL1, RPS7, RPS8, RPS9, RRAGD, RRAS, RRM2B, RRP8, RSAD1, RSPH3, RSRC2, RUBCN, RUFY3, RUSC2, RUSF1, RXRB, S100A11, S100A16, S100A6, SACK1A, SACK1B, SACK1H, SACS, SAFB2, SALL4, SAMD10, SAMD4A, SAMD8, SAR1B, SATB1, SAXO4, SBDS, SBF1, SBNO2, SCAF1, SCARF1, SCML2, SCN1B, SCRN2, SDE2, SDR16C5, SDR39U1, SEC14L1, SEC14L2, SEC23A, SEC24A, SEC24C, SEC31A, SEC31B, SELENOW, SEMA3A, SEMA4B, SEMA4G, SENP5, SENP7, SEPTIN8, SERF2, SERPINB1, SERPINB6, SERPINB8, SERPINB9, SERTAD1, SERTAD2, SESN1, SETD1B, SETDB2, SEZ6L2, SFN, SGK3, SGMS2, SGPP2, SGSM2, SGSM3, SH2B1, SH2D3A, SH2D5, SH3BGRL3, SH3D19, SH3GLB2, SH3TC2, SHANK1, SHANK3, SHARPIN, SHC2, SHOX2, SIGIRR, SIGMAR1, SIKE1, SIN3B, SIRPA, SIRPB1, SIRT2, SIRT7, SKAP1, SKIC2, SKIC3, SLC12A4, SLC15A1, SLC17A9, SLC22A17, SLC22A31, SLC23A2, SLC25A21, SLC25A28, SLC25A29, SLC25A35, SLC25A4, SLC25A40, SLC25A42, SLC25A6, SLC27A3, SLC29A2, SLC2A6, SLC30A5, SLC30A7, SLC35F3, SLC35H1, SLC37A2, SLC37A3, SLC39A10, SLC39A13, SLC43A2, SLC44A3, SLC4A3, SLC4A7, SLC50A1, SLC6A20, SLC6A6, SLC75A1, SLC8B1, SLC9A9, SLC9B2, SMAD3, SMAD9, SMARCA2, SMARCC2, SMARCD3, SMC5, SMG1, SMG9, SMIM14, SMIM26, SMIM29, SMPD2, SMTN, SNAP23, SNAPC3, SNAPC5, SNPH, SNRNP70, SNX13, SNX16, SNX2, SNX22, SOBP, SOCS4, SOX8, SP140L, SPAG9, SPATC1L, SPCS3, SPEG, SPG7, SPHK1, SPIRE2, SPOCK3, SPOPL, SPRY2, SPRYD3, SPSB2, SPSB3, SPTB, SPTBN2, SPTBN4, SPTSSB, SQLE, SREBF2, SREK1, SRP72, SRPK1, SRPRA, SRRM2, SRSF5, SSH1, ST3GAL3, ST3GAL6, ST6GALNAC2, ST6GALNAC6, STAP2, STARD4, STAT2, STAT3, STAT5B, STEAP2, STK3, STK39, STRADA, STRIP2, STRN3, STRN4, STX11, STX12, STX16, STX5, STXBP1, STYX, SUGCT, SUGP2, SULT2B1, SULT4A1, SUN1, SUPT7L, SUSD3, SUSD6, SVEP1, SWT1, SYCP2L, SYNGR1, SYNJ1, SYT14, SYT17, SYVN1, TAF1, TAF10, TAF12, TAF1D, TAF4B, TAF7, TANC1, TAP1, TAPBP, TAPT1, TARBP1, TBC1D10A, TBC1D25, TBC1D31, TBC1D8, TBKBP1, TBX18, TBX3, TBX4, TBX6, TCIRG1, TCP11L2, TDRD3, TEAD3, TECPR1, TEP1, TERT, TFAP2A, TFCP2L1, TFE3, TFPI, TFPT, TGFB1I1, TGFB2, TGFBR3L, TGIF1, THAP3, THAP6, THBS3, THSD4, TIA1, TIAL1, TICAM1, TIGAR, TIMM50, TIMP1, TIMP3, TINF2, TIPARP, TJP1, TLE2, TM2D1, TM4SF1, TM7SF2, TM9SF4, TMBIM1, TMC4, TMC5, TMC7, TMCO6, TMED4, TMEM106B, TMEM117, TMEM120A, TMEM132B, TMEM134, TMEM138, TMEM141, TMEM144, TMEM150A, TMEM161B, TMEM167A, TMEM167B, TMEM168, TMEM178A, TMEM18, TMEM181, TMEM185B, TMEM192, TMEM200B, TMEM214, TMEM223, TMEM225B, TMEM229B, TMEM234, TMEM256, TMEM259, TMEM38A, TMEM41B, TMEM44, TMEM50B, TMEM59L, TMEM63B, TMEM68, TMEM74B, TMEM87A, TMEM8B, TMEM91, TMLHE, TMPRSS13, TMPRSS4, TMUB2, TMX3, TNFAIP1, TNFAIP3, TNFRSF10A, TNFRSF10B, TNFRSF10D, TNFRSF12A, TNFRSF1A, TNFRSF25, TNFRSF9, TNFSF18, TNFSF4, TNK2, TNKS2, TNXB, TOB1, TOMM70, TOPORS, TP53INP1, TPCN1, TPM4, TRADD, TRAF3, TRAF5, TRANK1, TRAPPC11, TRAPPC12, TRAPPC13, TRAPPC6A, TRAPPC6B, TRAPPC8, TRHDE, TRIB2, TRIM22, TRIM3, TRIM41, TRIM45, TRIM54, TRIM65, TRIM74, TRIM8, TRIM9, TRMT1, TRMT11, TRNAU1AP, TRPC1, TRPM7, TRPM8, TRPT1, TSLIG3C, TSPAN13, TSPAN31, TSPYL1, TSPYL2, TSTD1, TSTD2, TTC14, TTC17, TTC3, TTC31, TTC9, TTLL3, TUBAL3, TUBE1, TUBG2, TUBGCP6, TUT1, TUT4, TUT7, TXNRD1, TYK2, TYSND1, UAP1, UBA2, UBA6, UBA7, UBC, UBE2G2, UBE2Q2, UBE2W, UBXN4, UFC1, UFM1, UGCG, UGDH, UGGT2, UHRF2, ULBP2, ULK2, ULK3, UNC13A, UNC13B, UNKL, UPF3A, UPK1B, UQCC1, UQCC2, UQCRB, UQCRC2, URGCP, URI1, USE1, USP20, USP21, USP32, USP36, USP4, USP45, USP48, USP53, USPL1, UTP3, UTP6, UTS2, VAMP1, VAMP2, VAMP4, VCAN, VPS11, VPS13A, VPS26B, VPS28, VPS36, VWA5A, VWDE, WBP1, WDFY2, WDR11, WDR13, WDR27, WDR37, WDR41, WDR45, WDR55, WDR59, WDR5B, WDR75, WDR91, WHRN, WIPI1, WLS, WNT2B, WNT7A, WNT7B, WNT9A, WRAP73, WRN, WSB1, WSB2, WTIP, WWC2, XPC, XPO5, XPOT, XRN1, XYLT2, YBX3, YIF1A, YIPF6, YJU2B, YPEL3, YPEL5, ZBED2, ZBED6, ZBTB22, ZBTB35, ZBTB4, ZBTB41, ZBTB42, ZC3H11A, ZC3H6, ZCWPW1, ZDBF2, ZDHHC11, ZDHHC11B, ZDHHC2, ZDHHC23, ZFAND1, ZFAND2A, ZFAND2B, ZFC3H1, ZFP14, ZFP30, ZFP36, ZFTRAF1, ZFYVE27, ZGRF1, ZHX2, ZIC2, ZIC5, ZKSCAN8, ZMAT3, ZMIZ2, ZMYM2, ZMYND15, ZNF106, ZNF133, ZNF219, ZNF226, ZNF266, ZNF276, ZNF28, ZNF280A, ZNF283, ZNF304, ZNF320, ZNF333, ZNF335, ZNF337, ZNF341, ZNF354A, ZNF354B, ZNF391, ZNF44, ZNF468, ZNF473, ZNF503, ZNF513, ZNF514, ZNF516, ZNF518A, ZNF525, ZNF548, ZNF555, ZNF558, ZNF567, ZNF573, ZNF585A, ZNF585B, ZNF589, ZNF599, ZNF600, ZNF607, ZNF655, ZNF675, ZNF692, ZNF699, ZNF701, ZNF706, ZNF738, ZNF75D, ZNF76, ZNF761, ZNF804A, ZNF808, ZNF816, ZNF83, ZNF839, ZNF846, ZNF91, ZP3, ZSCAN30, ZSCAN32, ZSWIM5, ZSWIM8, ZYX, ZZEF1

Column: 41467_2019_14262_MOESM4_ESM.xls-Up-regulated_genes-Unnamed_8
Caption: while 306 transcripts were significantly downregulated in the same three cell types (FDR < 0.0**1**)  Supplementary Data 1
Genes (726): AASDH, ABHD10, ABL2, ACADS, ACSS2, ACYP1, ADAM11, ADAT2, ADGRL1, ADIPOR2, ADORA2A, AFDN, AGFG1, AGL, AGO2, AGO4, AHCYL1, AKAP17A, AKAP8L, ALCAM, ALDH5A1, ALDOC, ALG10B, ALKBH6, ALPK1, AMN1, AMPD2, AMT, ANKH, ANKRA2, ANKRD29, ANKRD9, ANXA6, AOC2, AP3M2, AP3S2, AP4B1, APOC1, ARFGAP1, ARHGAP29, ARHGEF25, ARHGEF28, ARID3A, ARID3B, ARL10, ARL5B, ARL8B, ARRDC4, ARTN, ARVCF, ASB1, ASIC3, ASMTL, ASPNAT, ATAT1, ATF3, ATG16L2, ATP1A1, ATP2A1, ATP6V1B1, ATXN7L2, AXL, B4GALNT4, B4GALT6, BASP1, BATF3, BBS2, BCAT2, BDKRB1, BIVM, BMERB1, BMP2K, BRD1, BTAF1, BTBD19, BTBD3, BTG3, BTN3A2, C16orf46, C1QL1, C1QTNF3, C1orf198, C9orf72, CA5B, CACTIN, CALCOCO1, CAMKK2, CAMTA1, CARD8, CBFA2T2, CBX7, CCDC28A, CCDC40, CCDC78, CCDC9, CCN2, CCSAP, CD99L2, CDC42EP1, CDIP1, CDK3, CDKL1, CEBPD, CEBPG, CENPC, CENPV, CEP135, CEP290, CEP43, CEPT1, CFAP263, CGGBP1, CHCHD6, CHEK2, CHRNB1, CHTF18, CIAO2B, CIBAR1, CISH, CKB, CLCC1, CLCN7, CLDND1, CLIC4, CLIP2, CNOT6L, CNTNAP1, COA6, COCH, COL18A1, CPD, CPE, CPNE7, CRELD1, CRIM1, CRIP2, CRTC1, CRTC3, CRYAB, CSF1, CSNK1E, CSNK2A2, CSRP2, CUL7, CUTC, CXCL8, CYP24A1, DCAF16, DCLK2, DDHD2, DDIT3, DELE1, DESI2, DHPS, DHX38, DIO2, DIP2A, DKK3, DMAC2, DNAH1, DNHD1, DNM1, DNPH1, DOCK6, DOK1, DPH3, DRAM1, DRAM2, DTX3, DUS2, DUSP1, DUSP18, DUSP3, DYRK3, E4F1, ECHDC2, EDEM1, EFEMP1, EFEMP2, EFS, EIF2D, EIF3D, EIF3L, EIF4E3, ELK4, EML2, ENDOV, ENPP1, ENTPD4, EP400, EPB41L2, EPOR, ERCC4, EREG, ERO1B, ERRFI1, ESYT3, EXOSC7, F3, FAHD2B, FAM114A1, FAM169A, FAM193B, FAM229A, FAM50A, FAM81A, FARP1, FBXL2, FBXO17, FBXO30, FDFT1, FGD1, FGFR1OP2, FHL1, FHOD1, FIP1L1, FLYWCH1, FNIP1, FRA10AC1, FST, FTCD, FUBP1, GABPB2, GADD45B, GAREM2, GAS2L3, GDI1, GEM, GEMIN8, GFOD1, GGA1, GMEB1, GNPAT, GNPDA1, GNRH1, GPATCH2L, GPBP1L1, GPR156, GPR157, GPR176, GPR180, GPR27, GPR3, GPRIN2, GPSM1, GRINA, GTPBP1, GUCA1B, H1-0, H1-10, H6PD, HABP4, HACE1, HACL1, HAGH, HAGHL, HCFC1R1, HECA, HEXB, HIPK1, HIVEP1, HLTF, HMGCS1, HMGN4, HMGXB3, HMGXB4, HNRNPH1, HNRNPH3, HSD17B8, HSF2, HSPBAP1, HTR2C, HYPK, ID3, IDH2, IDI1, IFT122, IFT140, IFT27, IFT43, IFT57, IGFBP4, IGFBP7, IGIP, IL13RA1, IL1RAP, IL20RA, IL27RA, IL4R, INKA2, INPP5E, INTS8, IQSEC1, IRF2BP2, IRS1, IRX2, JUN, KANK3, KANSL1L, KCTD6, KHNYN, KIAA0930, KIF7, KIFC3, KLC4, KLF11, KLF7, KLHL11, KLHL15, KLHL24, KLHL36, KLHL42, KRT7, KRT81, KRT86, KYAT1, KYNU, LAMTOR5, LARP1B, LARP6, LCORL, LIG3, LIX1L, LNP1, LONRF1, LOXL2, LPGAT1, LRP12, LRP8, LRRC14, LRRC23, LRRC75B, LRRC8E, LSM11, LTBP2, MACROD1, MAFF, MAPK8, MCTP1, MDM4, ME1, METRN, METTL22, MEX3B, MFF, MFGE8, MGAT1, MIA3, MIB1, MIGA1, MILR1, MINAR1, MISO1, MLH3, MLLT6, MLST8, MMP15, MMRN2, MON1B, MORN4, MOSMO, MOSPD2, MRPL46, MRPS18B, MSANTD4, MSC, MSMO1, MT1F, MT2A, MTCL1, MTERF2, MTMR11, MTMR3, MTRFR, MTSS1, MTX3, MUS81, MVD, MYOM1, N4BP3, NAE1, NANP, NAP1L1, NAV2, NCR3LG1, NDEL1, NDUFB4, NDUFS5, NEUROG2, NF2, NIPA1, NKTR, NKX1-2, NLGN2, NOAZFP, NOL12, NOP53, NPR1, NPW, NR4A1, NRAS, NRBP2, NSMAF, NSUN7, NT5DC3, NT5M, NTN5, NUDCD2, NUFIP2, NUPR1, NXPE3, OBSCN, OCRL, ODF2, OGFRL1, OSGEPL1, OSGIN2, OTUD3, OTULIN, OVGP1, P2RX4, P4HTM, PACS2, PAN2, PANK3, PANK4, PAQR3, PCED1A, PCID2, PCK2, PCSK9, PDE4DIP, PDE8A, PDIA5, PDP1, PDP2, PEX11A, PFDN2, PFKFB2, PGM3, PHETA2, PHF13, PHF7, PHGDH, PHKA2, PHLDA1, PHLDB2, PHYKPL, PIAS3, PIGL, PIGZ, PIM3, PIPOX, PITPNM2, PITPNM3, PKD1, PLCG1, PLD6, PLEKHF1, PLEKHG2, PLEKHG4, PLEKHO1, PLLP, PLXND1, PM20D2, PNISR, PNN, PNPLA6, POFUT4, POGZ, POLG, POLR1H, POLR3D, POLR3G, POLR3GL, POMGNT1, POPDC1, POU6F1, PPP1R15A, PPP1R15B, PPP1R3F, PPP2R3C, PPP3CA, PRDM15, PRDM8, PRDX4, PRKD1, PRNP, PROSER3, PRPF38B, PRX, PSME3IP1, PTAR1, PTGS2, PTMS, PTOV1, PTP4A1, PTPDC1, PTPN2, PTPN21, PTTG1, PXYLP1, PYCR2, PYGO1, QRICH1, QTRT2, RAB11FIP3, RAB3D, RACK1, RALGPS1, RAPH1, RBL2, RBM12, RBM12B, RBPJ, RBPMS2, RBSN, RCCD1, RDH11, REEP2, RESF1, RGS11, RHOBTB3, RHOQ, RHOT2, RILPL1, RIMS3, RMP64, RND3, RNF112, RNF157, RNF19A, RNF215, RNF44, RNFT2, RPL24, RPL26, RPL32, RPL35A, RPL36, RPL37, RPL5, RPS15, RPS27, RPS29, RPS3A, RPS6, RPS8, RPUSD3, RRAD, RRAS, RSBN1, RSPH3, RUNX3, RWDD2A, SAA1, SACS, SALL4, SAT2, SAXO4, SCML2, SCRN2, SEC23A, SEL1L3, SELENON, SENP5, SETD5, SFI1, SHMT2, SIK1, SIKE1, SIRAL2, SKIC3, SLC19A2, SLC25A27, SLC30A7, SLC39A10, SLC4A3, SLC6A16, SLC7A11, SLC9A5, SMAD5, SMAD9, SMARCA4, SMIM20, SMOX, SMTN, SNAI1, SNAPC1, SNCG, SNRNP35, SNTB2, SNX25, SNX9, SOCS2, SOCS4, SPIDR, SPIRE1, SPRY2, SPRY4, SPSB3, SPTSSA, SQLE, SRC, SREBF2, SRRM1, SRRM2, SRSF5, SS18L1, SSPN, ST3GAL3, STAT5B, STXBP1, STXBP3, SUGP2, SUSD3, TAF7, TAL1, TAS2R10, TBC1D16, TBL3, TDRKH, TGFB2, TGIF1, THAP2, THOC6, TLCD4, TM4SF19, TMED8, TMEM120B, TMEM192, TMEM200B, TMEM231, TMEM44, TMEM63A, TMEM65, TMEM8B, TMEM91, TNFRSF13C, TOP1MT, TPBG, TPCN1, TPST2, TRABD2A, TRAF3, TRAF5, TRIM41, TRIM7, TRIQK, TRMT11, TRMU, TRPC1, TRPS1, TSC2, TSEN15, TSKU, TSNARE1, TSPAN5, TSPYL2, TTBK2, TTC31, TTC7B, TTLL3, TUBB3, TUG1, TXNDC16, TXNIP, UAP1, UBALD1, UBALD2, UBE2I, UBE2V2, UBN1, ULK2, UNKL, USP45, UXT, VASN, VHL, VPS72, WDR24, WDR27, WDR62, WHRN, WRAP73, XBP1, XPNPEP3, XPOT, YOD1, YPEL1, YY1, ZBED4, ZBED8, ZBTB11, ZBTB39, ZBTB46, ZBTB5, ZBTB6, ZBTB8A, ZC3H11A, ZC3H12A, ZDHHC7, ZFP36L1, ZIC2, ZMYM1, ZNF22, ZNF281, ZNF318, ZNF333, ZNF337, ZNF341, ZNF354A, ZNF354B, ZNF354C, ZNF496, ZNF529, ZNF558, ZNF585A, ZNF598, ZNF621, ZNF675, ZNF699, ZNF76, ZNF77, ZP3, ZSWIM4

Column: 41467_2019_14262_MOESM4_ESM.xls-Up-regulated_genes-Unnamed_9
Caption: while 306 transcripts were significantly downregulated in the same three cell types (FDR < 0.0**1**)  Supplementary Data 1
Genes (720): AASDH, AASS, ABCA2, ABCB7, ABCC3, ABHD10, ACADVL, ACBD4, ACSS2, ACTA2, ADA, ADAM11, ADAM19, ADAMTSL4, ADAT2, ADCY3, AFAP1L1, AFDN, AHCYL1, AHI1, AIG1, AKAP8L, AKT2, ALCAM, ALDH5A1, ALKBH6, AMN1, AMT, AMY2B, ANKRA2, ANKRD29, ANKRD9, AP3M2, AREG, ARFGEF3, ARG2, ARHGEF28, ARL4C, ARRDC4, ARTN, ASB1, ASIC3, ASNS, ASPHD1, ATF3, ATG16L2, ATP11B, ATP13A3, ATP2A1, ATP6V0A1, ATP6V0A2, ATP9A, ATR, ATXN7L2, AZIN1, B4GALT3, B4GALT6, BAIAP3, BAX, BBC3, BCAM, BCAR3, BEND7, BHLHE40, BHLHE41, BIVM, BKGD, BLTP3A, BMP2K, BRSK1, BSPRY, BTAF1, BTBD19, BTC, BTG1, BTG3, BUD23, C11orf68, C19orf12, C1GALT1C1, C1S, C6orf120, C6orf136, C6orf141, C9orf72, CAD, CALCOCO1, CAPN12, CAPRIN2, CARD10, CBFA2T2, CBLC, CBX7, CCDC146, CCDC25, CCDC28B, CCDC78, CCDC9, CCNB1IP1, CCNL2, CCNT1, CDC42BPB, CDK18, CEBPG, CELSR2, CELSR3, CENPC, CFAP53, CFB, CFLAR, CHCHD6, CHRNB1, CHTF18, CLCC1, CLDN12, CLDN7, CLDND1, CLIC4, CLN8, CNOT6L, CNTNAP1, COCH, COPG2, COQ8A, CORO6, CPNE7, CRACR2B, CRAMP1, CRELD1, CRTC1, CSF1, CSNK1E, CTC1, CXCL1, CYP1B1, DCAF16, DCST2, DDHD2, DDIT3, DECR2, DELE1, DFFA, DGKD, DGKE, DHODH, DHPS, DHTKD1, DIP2A, DIS3, DLG1, DMKN, DNAAF9, DNAH1, DNAJC25, DNHD1, DNM1, DNPH1, DOCK6, DOCK9, DRAM1, DRAM2, DTNB, DUSP16, DUSP3, DUSP6, ECHDC2, ECI1, ECI2, EDEM1, EFEMP2, EFNA5, EGR1, EHBP1, EIF3D, EIF3K, EIF3M, ELK4, ELP1, EML2, ENTPD4, ENTR1, EP400, EPOR, ERO1B, ERRFI1, ETS1, EXD3, F3, FAHD2B, FAM169A, FAM193B, FAM20B, FAM229A, FAM50A, FAS, FBXL2, FBXO44, FCHO2, FCHSD2, FGD6, FGFBP1, FGFR1OP2, FIP1L1, FKTN, FLYWCH1, FNBP4, FNIP1, FOXN2, FRA10AC1, FST, FTCD, FTL, FUBP1, FXR2, GABBR1, GABPB2, GADD45A, GADD45B, GATD1, GBA2, GCA, GCDH, GCFC2, GDF15, GDI1, GFOD1, GGA1, GK5, GLDN, GLMN, GLO1, GLUD1, GLUD2, GNAS, GNPNAT1, GOT1, GPATCH2L, GPBP1L1, GPLD1, GPR107, GPR180, GPR63, GRB7, GRHL1, GSK3B, GSTM2, GSTM4, GTPBP1, GUCA1B, H6PD, HACL1, HAGHL, HAP1, HAS3, HBP1, HDAC9, HERC4, HEXB, HINT3, HIVEP2, HLTF, HMGCS1, HMGXB3, HNRNPU, HOOK1, HOXB8, HSD11B2, HSD17B8, HSPA4L, HYI, ICA1, ICAM5, ID3, IDI1, IER2, IFFO2, IGIP, IL13RA1, IL1R1, IL20RA, IL27RA, IL4R, INPP5E, INTS6, IRF2BP2, IRF6, IRS2, ITSN2, IVNS1ABP, JAK3, JARID2, JUN, JUNB, KANK3, KBTBD11, KCTD12, KDM5C, KDM6B, KDM7A, KDSR, KHNYN, KIAA1191, KLC1, KLC4, KLF11, KLF12, KLF9, KLHL15, KLHL29, KLHL36, KLHL8, KLHL9, KMT5B, KPNA5, KREMEN2, KRT81, KYAT3, LACC1, LARGE2, LARP1B, LENG8, LHPP, LIG3, LIG4, LIN7C, LONRF1, LPAR1, LRIG2, LRP8, LRRC14, LRRC75B, LRRC8E, LSM11, LTB, LTBP4, LYPD6B, LYST, LZTS3, MACROD1, MAFF, MAL2, MAN2A2, MAP3K10, MAP3K5, MAP7D3, MAST2, MAST4, MCOLN2, MDM4, MEGF6, MFNG, MGST1, MIA3, MICAL2, MIGA1, MINAR1, MIPOL1, MISO1, MLLT6, MOAP1, MOGS, MORN4, MOSPD2, MOV10, MSMO1, MSS51, MTERF2, MTMR3, MUS81, MYBBP1A, MYH3, MYL12B, MYO6, MYOM1, MYPN, MZF1, N4BP3, NANP, NBPF14, NBPF15, NCBP2, NCR3LG1, NDEL1, NDUFAF3, NDUFAF7, NDUFS2, NDUFV2, NEDD4, NEK6, NELFE, NEURL1, NFKB2, NFKBID, NIPA1, NIPAL2, NIPSNAP3A, NIT2, NKTR, NLRP1, NME3, NOP53, NOTCH2, NPDC1, NR2C1, NR4A1, NRBP2, NT5M, NTN5, NUDT3, NUMBL, OBSCN, OCRL, OFD1, OGA, OGDH, OGDHL, OGT, OLFM2, OPLAH, OSER1, OSGIN2, OSMR, OVGP1, P4HTM, PACS2, PAN2, PANK4, PARM1, PATJ, PCCB, PCED1A, PCGF1, PCID2, PDCD11, PDE4DIP, PDE8A, PDIA5, PEX5, PFKFB2, PGGHG, PGM3, PHF10, PHF7, PHKA2, PHYKPL, PIAS3, PIGL, PIP5KL1, PISD, PLA2G12A, PLAU, PLCG1, PLEKHA6, PLEKHH1, PLK2, PLK3, PLPP5, PNISR, PNN, PNRC1, POLD4, POLG, POLG2, POLR3G, POLR3GL, POMGNT1, POPDC3, POU6F1, PPM1A, PPM1J, PPP1R15A, PPP1R35, PPP1R3E, PPP2R2C, PRDM15, PRKAA2, PRKD3, PROSER2, PRPF39, PRRC2A, PRX, PSME3IP1, PSMG4, PTAR1, PTOV1, PTP4A1, PTP4A3, PTPDC1, PTPN21, PYGL, QPCTL, RACK1, RASA2, RASAL2, RBL2, RBM25, RBSN, RCCD1, RDH11, RELB, RESF1, RGL3, RHBDF2, RHOBTB1, RHOT2, RICTOR, RILPL1, RIN1, RIPK2, RMND5B, RMP64, RND3, RNF215, RNF216, RNPC3, RPL11, RPL12, RPL13, RPL13A, RPL14, RPL18, RPL18A, RPL22, RPL23, RPL24, RPL26, RPL28, RPL29, RPL30, RPL32, RPL35, RPL35A, RPL36, RPL37, RPL39, RPL5, RPL7A, RPS11, RPS13, RPS14, RPS15, RPS16, RPS18, RPS19, RPS21, RPS24, RPS25, RPS27, RPS27A, RPS29, RPS3A, RPS6, RPS6KL1, RPS7, RPS8, RRAGD, RRAS, RSPH3, RUBCN, RUFY3, RXRB, SACS, SALL4, SAMD4A, SAXO4, SCML2, SCRN2, SEC14L2, SEC23A, SELENOW, SEMA4B, SENP5, SERPINB8, SESN1, SFN, SGK3, SGMS2, SGPP2, SH3D19, SHC2, SIGIRR, SIKE1, SKIC3, SLC22A31, SLC25A29, SLC25A35, SLC29A2, SLC2A6, SLC30A7, SLC39A10, SLC4A3, SLC4A7, SLC6A6, SLC75A1, SLC9B2, SMAD9, SMARCC2, SMTN, SOCS4, SPCS3, SPRY2, SPSB3, SPTBN2, SPTSSB, SQLE, SREBF2, SRPK1, SRRM2, SRSF5, SSH1, ST3GAL3, ST6GALNAC6, STARD4, STAT5B, STK3, STRN3, STXBP1, SUGP2, SUSD3, SYCP2L, TAF4B, TAF7, TAPBP, TARBP1, TBC1D25, TDRD3, TFAP2A, TFCP2L1, TGFB2, TGFBR3L, TGIF1, THBS3, TIAL1, TIMM50, TMCO6, TMEM167B, TMEM168, TMEM192, TMEM200B, TMEM225B, TMEM38A, TMEM41B, TMEM44, TMEM63B, TMEM68, TMEM8B, TMEM91, TNFAIP3, TNFRSF10B, TOMM70, TPCN1, TRAF3, TRAF5, TRAPPC6B, TRIM41, TRIM8, TRMT11, TRPC1, TSPYL1, TSPYL2, TSTD1, TSTD2, TTC17, TTC31, TTLL3, UAP1, UBA2, UBA6, UGCG, UGGT2, ULK2, UNC13B, UNKL, URGCP, URI1, USP45, USP53, VAMP2, VWDE, WDFY2, WDR11, WDR27, WDR5B, WHRN, WNT2B, WRAP73, WRN, XPOT, YPEL5, ZC3H11A, ZC3H6, ZDBF2, ZDHHC2, ZDHHC23, ZFP36, ZIC2, ZIC5, ZMAT3, ZMIZ2, ZNF333, ZNF337, ZNF341, ZNF354A, ZNF354B, ZNF391, ZNF516, ZNF525, ZNF558, ZNF585A, ZNF675, ZNF692, ZNF699, ZNF76, ZNF761, ZNF839, ZNF91, ZP3, ZSCAN30, ZSCAN32, ZYX
